Source: Rummagene, which extracts columns of genes from supplementary tables. Genes are given as human symbols even where the study used another organism, and not in the table's order.

Genes (1485): HDGFL3, YWHAH, RRAS, REEP5, CACNA2D3, NID2, PITPNB, ACTN1, SNX3, CNRIP1, SPTAN1, CAPS, NTM, LCP1, TSPAN7, DNM1, CYFIP2, RALB, PRKACA, DYNLL2, IGLON5, CLIC1, COTL1, PSMA2, APOH, RHOB, PSMB6, SCAMP4, GABBR2, TAGLN3, HEXB, RARS1, NAXD, PLD2, DNAJA2, TXNRD1, AKR1B1, STMN2, PLPP1, CBR1, LMNB2, CCDC177, CORO1A, MTHFD1, CYFIP1, GABRB3, TSNAX, NIPSNAP2, CPNE7, SH3BGRL, IQSEC1, PMVK, GSK3A, GNA13, PHGDH, CLTA, LAMC1, DAG1, HMGB1, ATP6V1B2, IGSF8, CARS1, SLC1A3, NHERF2, CADM4, AOC3, LAMTOR3, RPS13, SNX12, RAB15, GLIPR2, CSNK2B, VBP1, A1BG, SCARB2, GFAP, MYL6, OTUB1, HSPH1, TALDO1, TUBA4A, CUL5, CALB1, ITFG1, GRHPR, ATP5IF1, FUT7, CKAP5, PYGB, YWHAE, KIAA1549L, ACTR10, TRIM2, PSMA7, CUL3, ROCK2, ALDH2, ATP6V1A, S100A13, SCN3B, RP2, PPIF, KRT6B, ATRN, CA2, CNR1, GNAI2, LYZ, COL6A3, S100A8, ATP6V1E1, FAM171A1, GNG2, SLC3A2, GDI1, POF1B, NUCLEOLIN, TOMM70, PLPPR2, CPNE6, UBE2V1, IPO5, F11R, FLOT1, MRC1, PPIB, MAPRE3, SYT7, APOD, HAPLN1, RUFY3, STX7, ATP1B3, ESYT1, S100A6, RAP2B, MACF1, NAPA, RAB5B, GNAI1, SDCBP, P2RY12, PRKAR1A, PAICS, AHNAK, PTPRC, CRYM, SSBP1, CP, PPP2R1A, CCT4, VDAC1, NCAN, VPS29, VTA1, MYH9, TAGLN2, IQGAP1, CPE, ITGB8, NPM1, GSTP1, UFD1, MFAP4, UBE2L3, FCER1G, PPP2R2A, SLC6A11, SBSN, NCAM2, HSPD1, PSAP, HBD, CISD1, EIF5, PLXNB1, FUS, STMN1, CAPZA2, GRM5, SRCIN1, GPI, RDX, THY1, CTSD, MYOF, AP3M2, SERPINA3, NDRG3, NUDC, AASDHPPT, SNRPD3, GGCT, RPS20, GPR158, ADCY1, PTPRZ1, SRI, SLC17A6, LASP1, HPCA, TAGLN, YWHAZ, IDH3A, CAMKV, SPTBN2, FTL, ALCAM, HLA-C, ARF4, RRAS2, CDC42EP4, TPM4, HLA-DRB3, HNRNPD, PDE2A, DPYSL2, MAP6, NECAB2, RGS7BP, ENO2, TUBB2A, COL6A1, PDCD6, UCHL1, COL4A6, ADCYAP1R1, HARS1, ESYT2, TFG, CTNND1, ANXA11, RPS8, PADI2, PPA1, CZIB, GABRD, INPP5A, LAMA5, BBOX1, WARS1, H4C1, CKB, TPPP3, TBCA, PIN1, DAAM1, DSC1, PSMB8, MYO1C, TSPAN5, VAMP5, PTPRF, CLIP2, HAPLN4, TTYH2, YARS1, PGM3, MDN1, OPCML, RAB5A, BASP1, PFKP, PFKFB2, SLC25A11, PPP5C, NQO2, CRABP2, RAB8A, HLA-F, NEU3, LHPP, TNR, IDH2, SLC4A1, GRIA1, SNAP23, SH3GL2, FLOT2, LINGO1, SYN3, OMG, PRDX2, MPZL1, ERI3, PFKL, SLC38A3, HDHD2, ATP6V1F, PFN2, ALDH4A1, S100A11, PLXNB2, HLA-DRB4, EHD4, RAN, GSTT1, CCT8, CUL4B, DBNL, B2M, EEF1A2, CST3, APPL1, RAB3C, KDSR, NEGR1, APOA1, CLIC4, STUB1, SLC6A17, GNA11, HACD3, ATP2B4, FGA, SLC5A5, PSMC4, S100B, MAOA, PSME1, UBAC2, TF, SNRPD1, GRIN2B, PGK1, APP, SLC8A1, STXBP5L, GAP43, PLXNC1, IGSF1, HLA-DQB1, MYO5A, FMNL2, ATP6V0D1, ATP6V1D, PCYOX1, ARHGEF7, ASIC1, VPS13C, G6PD, CRTAC1, ITGA5, CA1, NCCRP1, SLC32A1, FKBP4, CPNE1, PTPN11, DSC3, LAMA2, PSMA5, NDRG2, CPM, SERPINB9, AP2A1, PTGDS, SLC39A12, EPHA4, GPX4, APLNR, RFTN1, LGI1, CYBB, CXADR, IMPA1, CAVIN1, EDF1, VCAN, GABRG2, SLC44A2, MAPRE2, RNH1, GDI2, WASF3, EPB41L2, AKR1A1, JAM3, DTD1, STXBP1, GANAB, PCYT2, NRXN1, ATP2A2, SV2A, TIPRL, SLC17A7, PRKAR2A, BMPR2, ACAN, CRYZ, NHERF1, EXOC8, GDAP1, PLCD3, WBP2, TUBB6, STAT3, YWHAB, PPM1H, TMEM119, HINT1, GABRA2, GABARAPL2, FABP7, RGS7, GNG3, RPL7A, AP2M1, GMPS, TSPAN14, GMFB, DCTN1, MAP2K4, NUDT5, PRKCA, SYT11, VAPA, VAPB, SLC44A1, GATM, FMN2, HSP90AA1, MBLAC2, VPS26A, NT5E, HPCAL1, S100A7, COL4A4, TMED9, PKM, ACLY, PDIA3, HSPA4, AQP4, SMG1, GNG12, EFR3B, MAPT, SNX5, PEBP1, AP1S1, CAPZB, ANXA3, ARG1, GYG1, SLC7A11, ARHGDIA, CORO1C, CCDC87, PSMB4, IST1, HADHA, VAT1, CAMK2D, BDH2, CCT6A, ITIH4, PLIN3, MTAP, MYADM, FKBP2, SCAMP5, PSMB3, SCN1B, FXYD7, ADD2, ITGB4, LYN, RAP1GDS1, COX4I1, HNRNPU, PSMC3, PDIA6, COL6A2, ATP1A3, PCMT1, EHD2, MRAS, NME1, ATP5F1B, RHOA, CADM1, NAE1, TNIK, PACS1, PGM2L1, DPP6, NCALD, ITGB5, PLCB1, YWHAQ, CNTNAP1, PURA, PCDH1, HSPA2, GPHN, NFASC, VAT1L, RAB22A, RIDA, GNAS, S100A9, ITGA8, EEA1, HBB, GNAQ, CCT5, FN3K, GDA, ITGB1, RPL11, ACTR3, ERP29, MAP1A, PSME2, EPB41L1, CPLX1, SYN2, ATIC, ASAH1, CA4, EIF2S1, AKAP7, GNB4, HLA-DRB1, PRMT8, EIF4H, CD59, PIP4K2B, WDR48, APEH, NAMPT, LANCL1, SUSD2, DBI, ICAM5, RPL7, USP14, ENTPD3, SLC14A1, CHMP1B, RPL12, CALB2, ABLIM1, EEF1G, P4HB, MAPRE1, PRDX1, NARS1, CAPNS1, RTN3, KCNMA1, GNB5, TPT1, GSTM2, TSG101, CPNE9, ESAM, CDH13, RAB10, RAB18, HAL, ACTN2, VTI1A, SCN4B, ATP5MF, PALM, EPN1, SYNJ1, WDR1, STOM, CLTC, ALDH1A1, ANTXR1, HYOU1, PLXNA1, ME1, MOG, FLNB, PRKAR2B, PTPRS, SDC2, PPP1R7, FAM234B, DCUN1D1, IPO7, CDC42SE2, HSPG2, IAH1, CADPS, TSPAN15, NMT1, PGM2, CFL2, ALDH1L1, PDE6D, EFHD2, CNTFR, GGT7, HSPB1, PARK7, ATP6V0D2, LAMB2, AZGP1, PAFAH1B2, CTNND2, AP3B2, ACADVL, CD81, RBP1, SYPL1, ACYP2, CAMSAP2, SLC4A4, PSMB2, KCNAB2, CACNA2D1, SCRN1, DDAH1, SERPING1, DPYSL4, CLTB, CRYAB, ALDOC, CYRIB, ATCAY, MELTF, MAG, ALDH9A1, LRRC57, GAPDH, GCA, LLGL1, A2M, DDB1, SYT2, ACAT2, NIPSNAP1, PSAT1, PNPO, PPP1CB, CHL1, VPS28, CEMIP2, NANS, SLC8A2, PLSCR3, SH3GL1, RAB2B, PSMB7, GRB2, DNAJC6, PLCG1, GYG2, SFPQ, GABBR1, TBC1D24, SYN1, ENOPH1, MSN, CD63, SLC9A2, MYO18A, SLC12A5, TTYH1, RPL23A, CACNG8, GPR37L1, ENAH, BCAP29, ATP6V1H, FDPS, TMEM106B, RAB1A, MPI, GLOD4, SLC6A7, TESC, HBA1, GPS1, MGLL, TINAGL1, NAP1L1, ATP5F1A, MFGE8, SLC25A3, ATP2B3, ANK2, CASK, CAP2, GLUL, ACTN4, SH3GL3, COL18A1, AP3D1, ATP6AP1, APOB, ARL6IP1, MTSS2, RAP1B, AHCYL2, HSPA12A, TSPAN9, ARPC3, PIP, PTPRD, SLC6A1, LAMB1, IGSF21, JUP, PTGR1, BCAP31, TOM1L2, RAC1, ITGAV, DCD, ADK, RAB7A, LY6H, ARF5, DDX6, EGFR, PECAM1, EPB41L5, TMED10, ALPL, GLO1, GABRB2, F13A1, ENDOD1, PBXIP1, CMBL, UBE2M, DPYSL5, LIN7C, APOE, ADD3, TGM1, DNAJA1, DOC2A, TPP2, SV2B, HSPA5, RPN1, VCL, VPS45, WASF1, TMEM33, PDXP, STIP1, RGS6, CETN2, ENPP6, ITGB2, NSFL1C, LINGO2, PGM1, FBXO2, STUM, CBL, LAMP1, NTNG2, MAPK3, PFDN4, CNN3, RPSA, FH, SNCG, FN1, C3, CHORDC1, MAP2, PEA15, NCDN, HK1, THOP1, CCNY, CAPN1, NCSTN, GPM6A, GRM7, SERPINB3, GGH, PHPT1, APMAP, DIP2B, CDSN, PIN4, CAT, RAB6A, SUB1, ATP6V0A1, SCCPDH, SRM, CTNNB1, ARRB1, KBTBD11, SLC25A5, FKBP3, CCT7, RAB31, GDE1, TMOD2, AP2B1, PDCD6IP, AFDN, RAB4B, MAT2A, GABRA1, FXYD6, CBS, GAS7, PACSIN2, ELOC, LDHB, GGT5, TPPP, F3, HNRNPC, ADAM22, PLSCR4, S100A10, PFN1, FAS, NIF3L1, CAPN2, HLA-B, DNAJB4, LRRC8A, NRCAM, JAM2, AP2A2, KIAA0513, TXNL1, SRGAP3, ABI2, ABI1, ARL6IP5, BLVRB, AKAP12, ARPC5, CHMP3, RAB23, CAND1, GDPD1, LGALS1, CMPK1, STX1B, ACO2, P2RX7, RAB34, NPTX1, CYBRD1, GRIN1, CPLX2, FAM171A2, PRKACB, DSTN, CTNNA2, SLC22A23, ITGB3, MGST3, HEPACAM, CAPZA1, STX2, PCBP1, ITGA6, PPT1, PYGM, SLC7A5, NUDT14, ADD1, NID1, SRC, HGS, PHYHIPL, LANCL2, SYT1, YKT6, MAOB, SUGT1, SNTA1, LAMP2, CLDN10, RHAG, EPDR1, CADM2, NEFM, GOT1, RAB5C, ANXA7, ATP1B2, DLG2, USP5, CPNE8, SNAP91, CUL1, FKBP1A, CYB5R3, NIPSNAP3A, CPNE4, TTC7B, MARCKSL1, ALDH3A2, DNAJB1, CD163, LRP1, TFRC, ATP6V1C1, COL4A2, CDC50A, GOLGA7, GNPDA1, FAM171B, RPL13, SNCB, TMT1A, DDAH2, EEF2, PPP3R1, LGALS3BP, CCT2, ADAM23, TCP1, GSTM3, CKMT1A, GSTO1, LMNA, SLC29A1, ARPC2, DCLK2, SLC6A13, AHSA1, CASP14, PPIA, PGRMC1, GRIA4, BIN1, DSP, ATP2B2, CAPN5, SNCA, PRKCB, PSMD3, AIFM3, CHMP1A, SLC30A1, COL1A1, TMEM178B, CLDND1, TGM3, NCAM1, SCN2B, SEC14L2, STMN3, NAGK, PCBD1, RAB3D, UGP2, CPPED1, DIP2C, ACTR2, GPD1L, DUSP3, TJP2, ARF6, PSMA6, BTN2A1, LGALS8, SERPINB1, DNM3, FABP3, STX4, NCS1, LCMT1, ATP8A2, RALA, GSS, ITGAM, PAFAH1B1, GOLGA7B, CD9, RPL5, UBL3, PGAM1, NDRG1, AARS1, NSF, BROX, ANKFY1, CNP, H1-0, PSMD11, SLC7A14, NAPEPLD, SCAI, ITGAX, PREX1, CSTB, PACSIN1, CD151, GNA14, CUL2, PRDX6, AQP1, NIBAN2, UBXN6, SNAP25, FARP1, NPTN, RGS20, PAK1, ATP9A, CS, CLEC2L, GFUS, FABP5, SCN2A, EZR, CSRP1, ABAT, SYNGR1, PSMB5, ACOT7, AK1, CPNE2, CALML5, CAB39, MGRN1, COPS5, PTPRJ, COL1A2, SLC8A3, ATP6V0C, GOT2, NUTF2, PSMA4, MT-CO2, CYRIA, TUBB2B, SLC1A2, ITGA3, EPPK1, MYH10, NEDD8, H1-5, GNG11, ATL1, SOD1, STX1A, NRN1, FSCN1, HINT3, QDPR, ACO1, TUBB4A, DPP10, RLBP1, CFL1, PRXL2A, CDC37, FIS1, C1QBP, CAPG, SELENBP1, RAB4A, PFKM, ATXN10, PHYHIP, OLFM1, PLPP3, VAMP2, CHMP4B, SPTBN1, TXN, KCNA4, HEBP2, VPS26B, PI4KA, GNAZ, SNAP29, EHD3, KCTD12, RAB14, COPS2, FAM131B, RPS3, STRAP, NDRG4, PTPRA, GMPR2, SYNGR3, STXBP3, GNAI3, ITGA1, RHCG, PAK3, KIF5B, SLC16A7, MAPK1, RPH3A, LAMP5, RTN4, PSD3, ADH5, HSPA9, UBE2V2, AP2S1, SCG2, CACYBP, RPS18, RAB21, PMP2, NCKAP1, ALDH7A1, RHOG, GNAO1, SERPINA1, DCTN2, ATP6V1G2, SERPINB6, ARHGAP1, SCAMP1, LDHA, FYN, GRM2, CRAT, CD200, DSG1, TLN2, ATP1A2, ANXA1, HNRNPA3, GABRA5, SGIP1, EPRS1, SERPINB12, SRP9, SH3GLB2, ARL3, CYCS, PGLS, DPYSL3, RO60, CAMK2B, VIM, STX12, PREPL, SYNPR, HSP90AB1, DNASE1L1, PLEC, GJB6, SLC22A3, CSPG5, EVI2A, ACTR1A, CD47, AKR1C2, CTSB, SLC30A3, RPS16, VAMP1, PAFAH1B3, ARL8B, YES1, CADM3, MPST, PSMA3, STXBP5, SSB, GPRC5B, SLC2A5, CROCC, SNX27, LGALSL, HUWE1, CRMP1, CPNE5, PKP1, BAIAP2, CHMP6, GABRA4, MAT2B, COL4A5, PRRT2, ITGA7, VDAC2, ARPC4, BCAN, DNM1L, CHMP2A, FERMT2, CACNA2D2, PEF1, ENTPD2, GPM6B, PLSCR1, CRIP2, SORD, CDC42, RGS17, CALR, ASTN1, CD44, RAB12, TRIM23, DCLK1, CRABP1, MRGPRF, TUBB, TTYH3, PLD3, FGB, RPL15, ECE1, SYT3, LAP3, PLCD1, TSN, ILK, EHD1, ATP1B1, ANO6, VSNL1, CUTA, SLC1A4, PACSIN3, PDE1A, VCP, ATP1A1, COPS4, DARS1, MIF, ENTPD1, MBP, PLP1, DNAJC5, MAP2K1, ALDH6A1, MAP1B, SLC16A1, BLVRA, L1CAM, ATP8A1, NAPG, OGA, PTGR2, ASRGL1, GNPDA2, FTH1, SH3BGRL2, CANX, DYNC1H1, PABPC1, PRKCG, HSPA8, DCXR, TXNDC17, PDAP1, TPM3, PSMA1, SND1, CAV1, KRAS, ETFA, GRIA3, HPCAL4, CNTN1, CCT3, HLA-DRA, PPP3CB, BCAM, TPI1, LTA4H, SLC6A12, UBA1, GSR, SGCD, RAB3A, NCEH1, NRXN3, BLMH, MVP, DLG4, RPS17, CLASP2, SLC2A1, MPP2, PLXNA4, FRRS1L, PREP, LSAMP, VTI1B, SOD2, TTR, LGALS7, CNTN2, LGALS3, SVOP, TUBB4B, GRM3, HIBCH, DAAM2, HRAS, AMPH, CLU, MDH2, CD38, RAB35, ASS1, HEBP1, ORM1, CDH2, CRKL, S100A1, ATP5MG, ABCG2, COL4A3, TPM1, PSMC2, VDAC3, MDH1, MAP4, ESD, TPD52, TKFC, DLD, PRKCSH, HSPA4L, PPP3CA, ITGA2, CIB1, USP7, NINJ1, HSP90B1, HPRT1, AP1B1, NECTIN1, TPRG1L, PTPA, EDIL3, PITHD1, ABCB1, OXCT1, DHRS7, NAXE, EPHX1, TLN1, XPNPEP1, CSTA, ARPC5L, ANXA5, IDH1, TARS1, ACP1, EPHB1, PRDX5, RAB6B, CISD2, FHL1, PEPD, AKR7A2, SLC2A13, VPS35, NAPB, SERINC3, KCTD16, ADAM10, SKP1, MYH14, LTF, CAP1, S100A16, MCAM, ALDOA, PSMD2, CRYL1, CORO2B, IL6ST, MLC1, BSG, VAMP3, C4BPA, COPS3, HNRNPM, RAB13, YWHAG, HAPLN2, AGL, ECHS1, RAB2A, ANXA6, KIF2A, HPX, BST1, SYP, RAB8B, RAB27B, CAMK2G, DPP3, PDGFRB, GJA1, TPBG, RASAL1, M6PR, CPNE3, TSPAN33, RHEB, ALAD, EEF1B2, OXR1, CFH, RTN1, CAMK2A, TPP1, COPS6, TUBA1B, SSPN, ENO1, TECPR1, SYT5, SVIP, SLC15A2, PITPNA, ACP2, OLA1, DLG1, ACYP1, EEF1D, ARPC1A, FASN, SFN, GNB1, FLNA, AHCY, ICAM1, FN3KRP, RFTN2, PLXNA2, CHP1, ATP6V1G1, CD82, NECAP1, TOLLIP, HAGH, COL4A1, GRIA2, HNRNPA2B1, UBE2O, DYNLL1, MTPN, SIRT2, PTGFRN, HNRNPK, NEO1, HSPE1, AIFM1, PVALB, CNDP2, SLC24A2, ATP2B1, AHCYL1, ACSBG1, PDXK, MCTS1, EPB41L3, CNTNAP2, KPRP, CAB39L, PSMB1, GNB2, NPEPPS, CLDN5, FGG, TKT, NPC1, MARCKS, NIBAN1, RNPEP, ANXA4, GPX1, TUBB3, PGD
Column: 401_2021_2367_MOESM2_ESM.xlsx-Protein_list_210519-Unnamed_2
Caption: Supplementary file2 (XLSX 214 KB)

Paper: PMC8568874
